Paper: PMC2361695
Source: Rummagene, which extracts columns of genes from supplementary tables. Genes are given as human symbols even where the study used another organism, and not in the table's order.

Column: 6604327a.nxml--Unnamed_0
Caption: on a series of 19 adenomas for the FZDs, and these are summarised in **Table 2**  Summary of RT–PCR results for FZD expression in matched and unmatched adenomas (A) and normal (N) mucosaFZD1FZD2FZD3FZD4FZD5FZD6FZD7FZD8FZD10
Genes (9): FZD3, FZD8, FZD2, FZD10, FZD1, FZD5, FZD7, FZD4, FZD6
